Source: Rummagene, which extracts columns of genes from supplementary tables. Genes are given as human symbols even where the study used another organism, and not in the table's order.

Genes (20): B4GAT1, C1orf210, CHST5, DEFB112, ECE1, EPHB2, GNMT, HAPLN1, ICAM5, ITIH5, KDR, MATN2, NDUFS4, RNF8, SERPINA10, SFRP2, SIGLEC12, SLAMF7, SMIM9, WFIKKN2
Column: v1.xml-Table_2-Protein_gene_for_different_complications

Paper: PMC13631931
